Paper: PMC5442458
Gene lists read by software from the paper's tables and supplementary files (Rummagene). Names were converted to human gene symbols, whatever the organism studied; row order is not kept.

Column: mbo003173319st5.docx-0-Gene
Genes (12): APOB, C3, C5, C6, C7, C8A, C8B, C8G, C9, CFP, FGB, FN1
